Paper: PMC8238568
Gene lists read by software from the paper's tables and supplementary files (Rummagene). Names were converted to human gene symbols, whatever the organism studied; row order is not kept.

Column: BMRI2021-8848227.nxml--ARGgene
Caption: coexpression network of seven lncRNAs and 16 mRNAs using the Cytoscape software (Figure 4(a), **Table 3**  Coexpression network of autophagyAPOL1CCL2CCR2CXCR4DRAM1IFNGNLRC4PRKCQTNFSF10CFLARIKBKESERPINA1ATG16L2CASP8FASWIPI1
Genes (16): APOL1, IFNG, CXCR4, WIPI1, CFLAR, CCL2, CASP8, ATG16L2, CCR2, IKBKE, TNFSF10, PRKCQ, NLRC4, FAS, DRAM1, SERPINA1
